Paper: PMC9652313
Gene lists read by software from the paper's tables and supplementary files (Rummagene). Names were converted to human gene symbols, whatever the organism studied; row order is not kept.

Column: 41598_2022_21496_MOESM10_ESM.xlsx-Genes-Blue
Caption: The module of particular interest intensively enriched for AD-associated risk genes was turquoise (Table **S5**)  Supplementary Information 10
Genes (23): ARAP2 PDE7B OLFM3 MAGI3 NCKAP5 DSCAM COL11A1 CAMK4 CSMD3 NKAIN3 EPHA4 ADARB2 RELN COL21A1 LINGO2 EGFR PRKCB PRR16 CNTNAP4 TSHZ2 TGFB2 LRFN2 SORCS3

Column: 41598_2022_21496_MOESM10_ESM.xlsx-Genes-Brown
Caption: The module of particular interest intensively enriched for AD-associated risk genes was turquoise (Table **S5**)  Supplementary Information 10
Genes (19): PCSK5 RSPO2 WLS ZNF124 EPB41L2 ADGRL2 VSNL1 PDE1A SEMA3A FRMD4B ADCY8 STXBP6 KIAA1217 NXPH1 TLE4 CDH9 GPC6 RAPGEF5 TLN2

Column: 41598_2022_21496_MOESM10_ESM.xlsx-Genes-Green
Caption: The module of particular interest intensively enriched for AD-associated risk genes was turquoise (Table **S5**)  Supplementary Information 10
Genes (13): CACNA2D3 GNG2 NELL1 RUNX1T1 L3MBTL4 ROBO1 PCDH11X GRM1 KCNB2 DCC KCNK2 CDH13 FAT3

Column: 41598_2022_21496_MOESM10_ESM.xlsx-Genes-Red
Caption: The module of particular interest intensively enriched for AD-associated risk genes was turquoise (Table **S5**)  Supplementary Information 10
Genes (12): NTM ADAMTS19 SRGAP1 SLC24A4 FBN2 CHN2 PLXNA2 COL25A1 CHL1 PTPRT VAT1L SYT1

Column: 41598_2022_21496_MOESM10_ESM.xlsx-Genes-Turquoise
Caption: The module of particular interest intensively enriched for AD-associated risk genes was turquoise (Table **S5**)  Supplementary Information 10
Genes (114): KLHL29 MPP7 R3HDM1 LAMB1 FRAS1 DOCK4 FBXL13 PPARGC1A IL1RAP DDAH1 TANGO6 LUZP1 PCDH9 SLIT3 GLIS3 SH3RF1 ZFHX3 NEGR1 RIT2 ENAH ST6GAL1 MMP16 PSD3 ASIC2 POLD3 KCNN2 BMPER FARS2 SIAH3 CDK6 ROR1 MAPRE2 FSTL4 RUNX2 ELOVL5 RYR1 NXN ZNF804A RPS6KA2 MCC LRRC4C PTPRS PRKD1 CTNND2 SLF1 HDAC9 NDUFA12 ABCB1 ALDH1A2 GYPA PLCL1 GRB10 ITPR2 NKAIN2 ATXN10 FHIT RBMS3 COL12A1 PLXNA4 ATP1B3 CTNNA2 SGCZ ZNF521 PRTFDC1 ARL17B RASSF8 RPL37A CADPS2 DACH1 LYPD6B IGF1 CAMK1D HECW1 CLU EPB41L3 PCGF6 TTN THSD4 DLGAP2 STK39 PIGF CDH11 GABRA2 CFTR WIF1 AGBL1 CDH4 APP CNTN6 UMAD1 EFNA5 SAMD5 LINGO1 IQCJ-SCHIP1 CYCS NLN KIAA0825 PRKG1 FGFR2 TMEM132C ADGRB3 GABRG3 INA RORA NCALD MITF ARHGAP20 POLR3B CDH18 BRINP1 FOXP1 DNM3 CARF SOX5

Column: 41598_2022_21496_MOESM10_ESM.xlsx-Genes-Yellow
Caption: The module of particular interest intensively enriched for AD-associated risk genes was turquoise (Table **S5**)  Supplementary Information 10
Genes (25): HS3ST4 GOLIM4 CDHR3 TRPS1 TACR1 SERPINE2 EPHA3 SPHKAP UNC5D SGK1 MCTP1 CLSTN2 LUZP2 MYO16 NRG1 TOX3 COL4A2 POU6F2 TMEM132D FBXL7 GNG4 BCL11B FREM1 ELMO1 DNER

Column: 41598_2022_21496_MOESM11_ESM.xlsx-Inc_LAMP5-Blue
Caption: intersection between turquoise module genes and AD risk genes (119 genes, Fig. S4, Table **S6**)  Supplementary Information 11
Genes (8): DSCAM NKAIN3 CSMD3 PRKCB CNTNAP4 ADARB2 LINGO2 EGFR

Column: 41598_2022_21496_MOESM11_ESM.xlsx-Inc_LAMP5-Turquoise
Caption: intersection between turquoise module genes and AD risk genes (119 genes, Fig. S4, Table **S6**)  Supplementary Information 11
Genes (24): EFNA5 HDAC9 SGCZ GABRG3 KLHL29 LINGO1 SOX5 DNM3 R3HDM1 RBMS3 FHIT RORA PCDH9 APP CTNND2 FRAS1 LRRC4C CTNNA2 CDH18 NEGR1 RPS6KA2 CAMK1D ATXN10 NKAIN2

Column: 41598_2022_21496_MOESM11_ESM.xlsx-Inc_LAMP5-Yellow
Caption: intersection between turquoise module genes and AD risk genes (119 genes, Fig. S4, Table **S6**)  Supplementary Information 11
Genes (14): SGK1 FREM1 TACR1 TMEM132D CDHR3 NRG1 EPHA3 UNC5D LUZP2 MCTP1 FBXL7 SPHKAP MYO16 CLSTN2

Column: 41598_2022_21496_MOESM11_ESM.xlsx-Inc_PVALB-Brown
Caption: intersection between turquoise module genes and AD risk genes (119 genes, Fig. S4, Table **S6**)  Supplementary Information 11
Genes (6): CDH9 NXPH1 ADCY8 RAPGEF5 KIAA1217 GPC6

Column: 41598_2022_21496_MOESM11_ESM.xlsx-Inc_PVALB-Turquoise
Caption: intersection between turquoise module genes and AD risk genes (119 genes, Fig. S4, Table **S6**)  Supplementary Information 11
Genes (43): FHIT PRKG1 CDH18 HDAC9 LINGO1 APP RBMS3 CTNNA2 MMP16 DNM3 RORA KIAA0825 DOCK4 PLXNA4 FRAS1 R3HDM1 DLGAP2 RUNX2 SGCZ CLU NCALD LRRC4C CAMK1D ZNF804A PCDH9 EPB41L3 CTNND2 ARHGAP20 STK39 NKAIN2 GABRG3 PLCL1 HECW1 NEGR1 RPS6KA2 IQCJ-SCHIP1 EFNA5 ASIC2 SAMD5 SOX5 TMEM132C FOXP1 ATXN10

Column: 41598_2022_21496_MOESM11_ESM.xlsx-Inc_PVALB-Yellow
Caption: intersection between turquoise module genes and AD risk genes (119 genes, Fig. S4, Table **S6**)  Supplementary Information 11
Genes (9): ELMO1 SGK1 TRPS1 CLSTN2 MYO16 UNC5D TMEM132D LUZP2 MCTP1

Column: 41598_2022_21496_MOESM11_ESM.xlsx-Inc_SST-Brown
Caption: intersection between turquoise module genes and AD risk genes (119 genes, Fig. S4, Table **S6**)  Supplementary Information 11
Genes (8): CDH9 RAPGEF5 EPB41L2 PDE1A GPC6 WLS NXPH1 KIAA1217

Column: 41598_2022_21496_MOESM11_ESM.xlsx-Inc_SST-Green
Caption: intersection between turquoise module genes and AD risk genes (119 genes, Fig. S4, Table **S6**)  Supplementary Information 11
Genes (5): ROBO1 CACNA2D3 PCDH11X KCNB2 CDH13

Column: 41598_2022_21496_MOESM11_ESM.xlsx-Inc_SST-Turquoise
Caption: intersection between turquoise module genes and AD risk genes (119 genes, Fig. S4, Table **S6**)  Supplementary Information 11
Genes (19): HDAC9 NCALD CDH18 FHIT NKAIN2 RORA RPS6KA2 SGCZ CTNNA2 APP PCDH9 RBMS3 NEGR1 CTNND2 DNM3 ASIC2 R3HDM1 CAMK1D LINGO1

Column: 41598_2022_21496_MOESM11_ESM.xlsx-Inc_VIP-Blue
Caption: intersection between turquoise module genes and AD risk genes (119 genes, Fig. S4, Table **S6**)  Supplementary Information 11
Genes (11): CAMK4 NKAIN3 LRFN2 OLFM3 MAGI3 ADARB2 SORCS3 CSMD3 LINGO2 CNTNAP4 DSCAM

Column: 41598_2022_21496_MOESM11_ESM.xlsx-Inc_VIP-Green
Caption: intersection between turquoise module genes and AD risk genes (119 genes, Fig. S4, Table **S6**)  Supplementary Information 11
Genes (8): KCNB2 RUNX1T1 ROBO1 L3MBTL4 CDH13 CACNA2D3 NELL1 PCDH11X

Column: 41598_2022_21496_MOESM11_ESM.xlsx-Inc_VIP-Turquoise
Caption: intersection between turquoise module genes and AD risk genes (119 genes, Fig. S4, Table **S6**)  Supplementary Information 11
Genes (22): RORA CDH18 NCALD GABRG3 SGCZ PLXNA4 IQCJ-SCHIP1 ZNF804A DNM3 LRRC4C LINGO1 HDAC9 PCDH9 CTNND2 ASIC2 NEGR1 DOCK4 NKAIN2 RPS6KA2 R3HDM1 CTNNA2 BRINP1

Column: 41598_2022_21496_MOESM8_ESM.xlsx-TF-Targets-TF
Caption: in group 7. The conserved TF-targets were also investigated in other groups (Figs. 3B,C, **S3**)  Supplementary Information 8
Genes (108): MAFG FLI1 ZNF35 RORB SMARCC1 NR2F6 CREBL2 ESRRB E2F4 ELF2 TFAP2C ESRRG AIRE YY1 E2F7 ELK4 NRF1 TCF12 ETV3 USF1 ZBTB7B GATA2 RFX3 E2F2 TEAD2 PRDM1 NPDC1 LEF1 NR2F1 NFYA KLF2 ARID3A MAF TGIF2 UBP1 FOXJ3 HSF1 HIVEP1 MEF2C NFIB NUP133 REL LHX2 CUX1 DDIT3 ZNF23 RARG RUNX1 METTL14 SIN3A HMGB2 ZNF281 ERG TFCP2L1 IRF2 ELK3 STAT6 E2F3 RELA SP1 KLF13 PPARA STAT5A WT1 SPI1 ZBTB14 ZNF831 TCF7L2 TBPL1 NEUROD2 LMX1B NFKB1 TRIM28 ZIC1 ONECUT1 PGR RXRA KLF8 STAT1 ELF1 RELB BRF2 HDAC2 GBX1 CEBPB BCL11A SP3 MXD4 KLF1 KLF15 ZEB1 MAZ ZBTB18 CCDC25 HDX CTCF CREM REST E2F1 IRF7 IRF5 RFX7 ETS2 RXRB PPARG NFE2L2 MLXIPL SOX13

Column: 41598_2022_21496_MOESM9_ESM.xlsx-Sheet1-5S_rRNA
Caption: neurodegenerative disease and the main cause of adult-onset symptoms of dementia. 2911 genes (Table **S4**)  Supplementary Information 9
Genes (1889): THSD4 UGT1A10 PAX7 LRRC4C KRTAP11-1 EVA1C CNGB1 SGCG ARHGEF2 ABCB11 SCAI EIF3M C1orf210 ARL17B HSD17B12 TAC4 TNFAIP8 CDH13 TTC21A SPTBN1 DCC DRC11L LEMD3 CD28 ERC2 RIMBP2 SSBP2 TRAPPC6A CD55 PGRMC2 ALDH4A1 SEC11C KCNG1 CTBP2 NXN CISD1 ZBTB10 HYI ADAMTS3 JCAD PPP1R37 AGBL5 PLCL1 SERPINA9 GPATCH1 SAMD4A GDF5 RBMS3 SCARA3 ACE IL1RAP COG3 UBE2G1 ATP5F1C NDUFS4 ERBB4 DEK CHST1 RAP1GAP2 ADAMTS9 CECR2 LIN28B SERPINE2 NUMBL WNT7B MBD6 AGBL2 RASSF5 ABI3 CNPY4 SGCZ GABRA2 PLXNC1 MBP PGK2 SLC6A7 TOMM40 EPOP MMP16 PRKAG2 CHRNE CR1 CIMIP6 UNC5CL MPL RPL37A PAX8 MAEL NFIX CCBE1 KIFC3 WDR75 FGD6 APP NDUFAF6 SSH2 NEUROD6 WNT16 MAL2 C6orf89 KIF12 MOV10 LACTB2 GRB14 VWA5B2 RERGL FBXO28 SYT1 FANK1 FOXL2NB TTC39A SUN1 H1-4 CCDC90B KAZN ZNF850 TAF2 UBE2A TRPM6 FGF10 FBLN5 ABRAXAS2 DEFB118 RXRA CCZ1B C1GALT1 TACR1 ALX4 IDO2 PGM1 FOXQ1 KCNB2 C11orf65 GFRA2 PFN2 MAST4 CCDC192 RPS6KA2 MTSS2 DACT1 NSD1 CENPW CPSF6 EIPR1 NUP43 SUDS3 ABCA9 SETD7 ANTXR1 COL11A1 MLN ARB2A LRRIQ1 NKAIN3 TRIM56 NPFFR1 C8orf44-SGK3 SYTL3 SLC14A2 TNIK ASIC2 LRP1B CLSTN2 CBFA2T3 PRKD3 PRDM5 EMC2 FRMD6 RABAC1 CD2AP SPMIP7 HDAC9 DNM3 FUT8 ANO4 CDH9 AGRN WAC RIT2 RAD51B STRADA FGFR3 CEACAM20 ARHGEF10L NSF DLGAP2 FEZ1 ADAMTS18 SNRK SLC16A9 IQGAP2 STAMBPL1 SLC10A2 REDIC1 MYCT1 PEMT DNAI4 R3HDM1 ARIH1 CTDP1 LRRC20 ARK2C AKT2 PICALM EPHB2 DEFB115 KLF9 JPH3 HOOK2 IL19 SEPHS1 BLOC1S4 SUMF1 DENND3 JAK1 GSTA3 CDCP1 SH2D4B TMEM174 HOXB1 MEOX2 KIF14 NEFM ZCCHC10 KRAS SPRED2 PBRM1 ROBO1 ERICH3 PKNOX2 IFT38 FAM228B COL4A4 BICD1 NDUFA8 THBS1 PHF14 SELP NBEA HSF2 CDKN2A VSTM4 LARS1 CFTR DCST2 NSUN4 FNIP1 GGACT ZNF184 XYLB ASCL3 CADPS2 SLC1A1 TUBA1B PLIN2 NDUFS3 PCSK5 SMIM15 MED13L KCNN3 BAALC FAM171B JUND SLC4A8 GPR61 WASHC3 CDS1 TLX3 DPYSL3 MUC19 CIMAP3 MITF POLD3 COX4I2 ANKRD55 BPTF TCF7L2 PRRC2C EDAR PPP1R9B SESTD1 BLK ZNF862 HECW1 MOCS3 COL25A1 ERO1A CR1L STC1 ITSN1 BLOC1S3 IGSF23 COPB1 EN2 CDON NBAS NIPAL2 SSPN MTCH2 ARHGAP15 RALGPS2 SORD DDC PLEKHM1 FBXL7 POLR2F ST6GAL1 C9orf152 CNTNAP4 IL17RD COMMD10 CRB2 TMEM229B SUGP1 TRIP4 GNPNAT1 AICDA CTSC SEPTIN11 PRPF40B PCNX1 IER5L NDUFA9 PIGC CHL1 TTC28 LUZP1 AKT3 NKPD1 NUAK1 JAG2 CTNND2 GLIS2 CLVS1 GINS1 EPS15 ELMO1 SIPA1L2 EBAG9 KIF6 BLTP3A NDUFAF2 POLR2E IQUB VSTM2A IGFBP2 OSBPL9 SYK MGME1 TBC1D2 IRAG1 CBLC DEFB124 FOXE1 COL28A1 TPTE2 MMP12 RTEL1 TIE1 TESC STK17A SKIDA1 GNG4 PRTG ATF1 CDKN2AIP KAT8 ELOVL5 LIPG STON1 PDCD1LG2 FAM107B MRPL58 S100A6 ZNF398 HGF TANGO6 SEC24B TIMP2 ADAMTS12 VSNL1 ADAM10 DMRTB1 FGF14 SV2B EVI5 COL5A2 LRCH4 CD1D RABGAP1L DAPL1 BRSK2 BZW2 CACNA2D3 CELF4 NHSL1 FTO ENAH PILRA NEURL1B REPS1 MAP2 ACTL8 ACAD11 GRB2 YAP1 SZT2 TPM1 FAM240B OSR1 E2F7 WDR89 ACTR1B SLMAP CIMIP4 AGPAT3 POU6F2 COL5A3 FOXP1 ANXA10 SLC35C1 ARAP2 SPATC1 AMIGO1 CBX8 PTPRA EBF1 DACH1 OSBPL6 VAT1L RRAS2 CSMD1 LCORL NALF1 HYKK TRAPPC12 PKD2 ENPP6 COL26A1 ARID1B PPIAP59 PCDH11X TMCC1 STK33 STK11 SNX31 AFAP1L1 CENPM CEP112 RP1L1 GFI1B C14orf132 DOC2A ZBTB26 PA2G4 FAM135B GAL3ST1 C17orf107 DVL2 RREB1 CABLES1 PDS5B LDHD NRG1 SPMIP3 SLTM AP4S1 PYGB SLC9A4 IGSF9 IGSF21 TFDP2 PTPRD DUSP6 CRY1 NR3C2 AMZ1 CFI H4C5 CBR4 PTPN12 NAA60 SYPL1 INPP5D VCAN BCL3 CMAS SRCIN1 DNAJC7 HLA-DRA PTCH1 PPP1R3B CASP12 IP6K2 FBXO40 NPIPB8 SERPINB1 UBR3 ZNF536 THADA C10orf71 PPIP5K2 COX20 F2RL2 HHAT ANG KIF21B NUP37 SPPL2A DNAH6 TBC1D8 RYR1 DTX4 FSTL4 STK24 NCALD BDKRB2 RGP1 MPP7 ABCA10 CRADD NRP1 SYN3 DNER TUBB3 KRT86 PHF21B COLGALT2 CCRL2 MS4A4A TMCC2 EDEM2 FBXL17 MROH1 PRDM16 CCDC134 OLIG3 IQCJ KRTCAP2 POLR2M WWC1 SLC27A6 IER5 IGF1 EFR3A SCN2A RBFOX1 CRYZL2P-SEC16B HS3ST3A1 CCDC171 VANGL2 PLEC WDR41 MUSK ZNRF3 ECRG4 PROCR LAMC1 GPR135 UTS2B DNAAF5 PLCB1 MMP3 SYBU SLC39A12 ITIH1 C1S RAPGEF6 ANKS1A UBXN4 ADGRL2 PDXDC1 CRYGC PPP1R42 ABCC9 OPLAH SOX5 NINL EFCAB5 CDH11 PARVB SCIMP HAND1 ETF1 PDE1A MGST3 LINC02210-CRHR1 PIGF SLC12A8 MB21D2 SMG6 ZNF813 FRMD4B CNTN1 SORL1 PKHD1 FOXN2 AFG1L CCDC148 SLBP ANGPT4 LYPD6B KCNK2 MLLT10 ANKRD31 GAB2 BORCS8-MEF2B TMCO4 CEACAM19 CHMP7 CAMK1D GALNT18 CNTNAP2 EML1 SPON1 PTF1A PRKD1 CELSR1 DGKI CDKAL1 STK39 HOXC13 PTCHD3 PDPK1 CD33 SHOC1 CSNK2A1 STX6 TAS2R5 RAB37 RAPSN SACK1E ACMSD MAP4K4 ZNF124 DISC1 MRPL39 ASTN2 NCKAP5 TYK2 UNC5D ATP5PO PLPP4 KLF10 CALCRL PDCD4 KDM1B MSRA ARID4B SENP7 TTC39B TFEC KLF14 ZNF385C C1orf185 GALNT5 SCML4 SMIM19 CCDC85C HBEGF AK2 CCDC112 TNXB ACTN4 PDE8A CTTNBP2 LAMC3 RAB44 BCKDHB BCL2L14 ATP8A2 SLAMF1 SH3PXD2A TLE4 CCND1 ABCA7 OR4C3 TIAM2 MARK3 BMP5 BLM GATD3 S1PR3 UBE2U TNS1 RAG1 GATA6 POLG EIF4G3 CREB3L4 ESCO1 AGBL1 DDX25 SLC7A13 NARF RBM34 PTK2 CZIB LOXL1 CEP295NL ADARB2 LINGO1 PCED1B LEKR1 GNG11 WARS2 CEP72 MR1 HAS3 AMPH C10orf143 CMIP SEPTIN5 SUCLG2 GNA12 BDH1 PPM1N STK32B PAPPA SNX4 BCAP29 ELOVL7 LRATD1 EPB41L2 USP10 DST RTN2 GYPA ATF7IP2 TRH SEC16B RBMS1 NCS1 PRKCZ FAF1 CARS1 SOX10 GATAD2A PSG5 BIN1 GABRB2 PRR20G RNF6 KDM4C MS4A2 GANAB NFKB1 IGF2BP1 EXOC4 CADM2 SLC25A19 DPYSL5 FMO3 RNLS F13A1 LATS1 NANP AFAP1 ATXN7L1 OTOGL MS4A6A KSR2 TSPAN16 C22orf39 CD1A RHBDF1 DNMT3B BCAM SMARCA2 ZIC4 COA1 FANCD2OS SNRNP48 NRIP3 CLTCL1 PTPRG CCDC66 FGFRL1 RAB20 CKAP5 GOLGA8B AP2A2 PLEKHG1 SLC15A4 RMP64 GALNT12 ZNF281 STEAP3 CNOT7 NFAT5 MYT1L ANXA1 PRSS55 KCTD13 DIP2B MYLK2 NEFL LAMC2 ARL3 ATP1B3 SLC22A3 WNT5B DCLK2 GDAP1L1 ZNF260 RSPO4 FGF18 FGFR2 PLXNA4 LORICRIN COL18A1 MYO15A TMC5 NDUFV2 NCMAP TGFB2 DIRAS2 NKAIN2 BEND7 CFAP20DC PSMC6 TMEM18 TPX2 PHB1 BMPER PSTPIP1 CD207 RLIM PAX5 DESI2 CDC42SE2 SLC44A5 TGM6 SDCBP2 FBXW8 ABTB2 HS3ST4 FAM181A ZDHHC21 SLC29A4 PARD3 CDCA7 TBC1D22A FUT2 SRSF8 CELF1 SOBP HIF1AN MRO OTOF NEK10 FAM13A ENKUR CYCS HAUS4 LMOD3 SCAPER GPR141 FAAH TNRC6A CORO1A AARS2 SMIM45 FREM1 GRB10 MRPS21 ABCF3 PCSK6 L3MBTL4 KIAA0232 NECTIN1 BRINP1 EPHX2 NOSTRIN RPUSD4 TNNI3K GALNT10 AKAP10 TTLL9 PCDH20 MFGE8 PIWIL3 BPIFA1 IFITM10 TMEM179 PANX2 RFTN2 PLCG2 SLC4A1AP LRCH1 PNPLA7 WDR82 ZDHHC3 UNC13B EGFR STAG3 ADAMTS1 INSIG1 DAAM1 ZNF462 BNIP3L MDGA1 CYB561 ATXN7 RBM46 CCDC12 C14orf39 PROSER3 TANK MEF2B CDHR3 AGT ATM COBLL1 PI16 TSEN2 SLC25A48 TSKU KLF11 TBPL2 PLXND1 ACKR2 RBBP5 SHTN1 ANKRD22 MACF1 EEF1AKMT2 ZFP1 NF1 FHIT TMEM63C IGFBP3 PSMC3 CLDN23 TFRC ZHX3 LILRA5 HLA-DRB5 MS4A6E DPY19L3 DOCK4 SLC52A1 MICAL2 IDUA FAT3 ZNF225 ENTPD6 GRIN2B RPS26 JPH1 WDR70 VRK2 PAX2 GPR180 ARRDC4 MCC PCDH1 TRPM1 MYEOV CALHM1 CRTC1 TMX3 SNX9 CELA3B CTHRC1 LRRC49 TREM2 PRPF3 CDH23 GADD45G ABRACL IQCJ-SCHIP1 TMOD1 CDH4 TMED9 HDAC5 SERPINE1 FAT1 NHLRC3 CPEB4 LUZP2 FGFR4 H2BC8 LTBR WNT2B MTHFD1L ITSN2 GRM1 SMCO4 ZPLD1 SUSD3 LAMB1 CLDN18 NCOA7 PDE7B GNG2 PAK5 LINGO2 RBM19 NEDD4 COL12A1 CACNB2 SACM1L MAPT MINDY2 TMEM273 SEMA3A CRMP1 DUS4L-BCAP29 TRMO AGMO KIR3DL2 TRIM8 DLG2 RUNX1T1 APOB FRAT2 PTPRF NEO1 ADISSP LASP1 GABBR2 PPARGC1A ATXN1 ENO4 EPHA1 ZNF232 SPC24 FOXN3 CCDC88C RFX7 GON4L FOXK2 ENPEP ECHDC3 TSPAN14 SLC25A20 XKR4 FANCC PEX6 TLR4 ZNF652 CADPS PM20D1 FADS2 TLN2 SLC25A26 CSMD3 MPZL1 SLC30A3 PMAIP1 ACTR1A ATP10A ADAM18 PRR16 OR5D13 NUFIP2 KLF13 APH1B ANGPT1 MTMR3 MAGOH HLA-DQA1 KRTAP5-6 AHNAK HLA-DRB1 ABCF2-H2BK1 XKR6 OR4S1 PDLIM3 FAM53B ARHGEF1 KRABD1 ZNF292 NEGR1 PPARG PRDM6 SQSTM1 SERPINA1 F2R CNTN6 LCN1 TMEM74 DDAH1 RALGPS1 JUP MEGF10 SLAMF6 KIAA1217 BET1 TOP1 CLOCK NMU FAM174B ANO3 LAMP1 ADAM12 SPECC1 USP40 ARHGEF11 MACROD1 NELL1 PDE4D H2BC6 OBP2A DPYSL2 SP6 UBE2D1 ACADM NFATC1 KRT24 ENOPH1 COL4A3 CUBN DSG2 SLC38A7 SIK1 SGK3 SFT2D2 TXN MARK4 SPHKAP SGTB BMP1 CDADC1 PRKG1 SDCCAG8 MEIS1 KLHL29 CSTF1 DMXL1 C5orf22 CDKN2C CLASRP RHPN2 ST7 SLC39A8 UMAD1 TOM1L2 NRXN3 RPSA ZIC1 BICRA KIAA1755 CRYGD ZSWIM4 GMDS CDC5L IL6R FRA10AC1 ADAMTS20 TBC1D5 ABCA6 TACC3 MOBP KRTAP7-1 ARVCF CACNA1G FERMT2 KIAA0825 TRABD MSI1 ADAMTS19 TECTA CD36 RBFOX3 KTN1 MYO16 CDC45 FZD6 KIF1A STK31 SEC14L6 PTPRS BCAR3 CHRNA2 ROR1 LARGE1 GREM2 KBTBD4 ARHGAP8 DCHS2 WNK2 TMBIM6 KIF26B NCAM1 TBC1D9B AKR7A3 NIT2 ATXN2L HMHB1 CYB5B ELL ZNF556 RBM23 FHL2 HOXA11 STRN FAM163A RHOBTB2 PCGF6 DYTN AP4M1 ADGRV1 PRKCE ANKS1B MCTP1 VAMP4 BMP6 CCDC91 ZC3H11B MDGA2 FTH1 ABCB1 ASXL2 ZSWIM6 HTR7 SEC22C LIMS2 SLC28A1 CDKN3 CDCA7L VIT JAM2 HOXC12 ANXA13 APOC1 DLX5 HHIP AKAP9 BAHCC1 LCLAT1 RORA TFEB TNIP1 IRAK1BP1 SFRP2 ADAMTS8 CTNNA2 TUBA8 SLC4A10 SH3RF1 MAGI1 KCTD12 SLF1 TGFBR2 TSC22D2 NEBL ATP13A2 IRF6 TFAP4 MAGI3 PDGFC LMO2 EEF1G CPED1 NRXN1 PRKCA GBA2 MAP2K5 PEBP4 NME9 ADCY2 WWOX ZNRF4 LPAR1 KANSL1 MYL12BP2 STXBP6 KDM4F ZNF438 SPSB4 MOB2 OXTR OR2B2 RNFT2 BSG RAD23B SYNGAP1 RAPGEF5 TRIOBP ASPHD1 MS4A3 TENM4 KLHL27 ADAMTS4 CORO6 OSBPL5 MEIKIN LRP8 WIF1 C16orf95 PPP1R14C CSRP2 CNTN4 RPTOR ST7L CCDC92 TCF15 VRK3 CDR2L SH2D4A ITPR2 EXOC3L2 TSNARE1 LRIG1 TRIM6-TRIM34 NMD3 HEY2 KCNN2 DCAF7 ROBO2 BCL10 SPTSSB SLC6A3 POLN CST1 TMEM167A EMCN ST18 ZNF90 DAB1 SLC24A4 RABGAP1 LIPC ATP2B2 FES PAX3 SLC39A1 CACNA1A ANAPC1 RASL11B ADAM29 COL27A1 BCL2L1 DNAH10 SLC6A6 GRAMD2B DSCAML1 ZNF320 RAB3D PDCD5 KRT5 ARHGAP45 ANK3 PDGFD TMEM258 CD300E HSD17B3 MAPRE2 EYA4 SORCS3 SERPINA11 PIK3R3 NBL1 DDX49 PLPPR4 TNKS SCUBE2 TTC34 EPDR1 KRT28 LYZL4 MIB1 FPGT-TNNI3K PEPD RNF111 ASZ1 CHN2 WDFY4 PRR23A COLEC12 FMN2 ATP5PF TRIP11 ATP6V0E2 COL22A1 MYBPC1 ZBTB34 CRIPT MKLN1 GPC6 KCTD9 SIM1 MED12L ADGRB3 NAALADL2 CNTNAP5 RIN3 LTBP4 LRAT COMMD7 AHCYL1 EFCAB13 UQCC1 ABCA8 NCR2 DIP2C RASGRP3 SCFD1 COL2A1 AGFG2 SLC41A1 SCARB1 CLNK TBXAS1 EPHA3 SEM1 PAK2 HS3ST3B1 B4GALNT1 NAV3 NTAN1 PTPRM RELN ACER3 TRIM34 TUBD1 STEAP1B HMGA2 PVR TMEM132D ABCA1 WDR12 COL23A1 MICOS10-NBL1 TREML2 DNTTIP2 LRIG3 MAP3K1 CWC27 PRAG1 SLC2A9 FBXO31 COQ8B RABEP2 WDFY3 ANKFY1 DCDC1 SMIM38 ADAMTS15 LGI1 EXOC1 KCNQ3 GNA13 STOX2 NFIC SCFD2 NECTIN2 FOXO3 ALDH1A2 UBXN11 ERICH5 ASB3 HSPG2 MSH2 ERBB3 BCL2 TXNL1 KRT78 TMEM158 USP34 SLC9A2 GPATCH8 ASIP NCBP3 SLC2A8 UBE2L3 KRR1 TCF4 SLC2A13 P4HA2 BORCS5 ATXN10 ADCY3 AMIGO2 ACTN1 NAPEPLD AOX1 TBC1D16 PJA2 OR10G3 TTN AJUBA MRPL32 TTC5 NLN SPSB1 CRISP3 CNN2 TMEM132C CD300LG GLIS3 NHEJ1 G3BP1 HIRA MFAP2 SLC2A3 SH2B1 MACROD2 NTRK3 RASSF8 RAB36 CENPK EYA2 WARS1 NT5DC2 GTF2H3 TFPI LINC01897 FDFT1 MADD CKM RELB MFAP3 RDX WLS GPR156 PCDH8 ZNF804A CDK6 HESX1 ATF3 SELENOO MEIS2 SPATS1 HP1BP3 EPHB1 CFAP298-TCP10L GPBP1 CCDC174 DNAH11 SLC2A14 CATSPERD NR2F1 TRMT11 FOXP2 NUP210L LRRC8A SS18L2 FKBP5 BTLA GALNT13 DSTYK CNOT6L PMS2 ACVR2A SPATA31C2 USP39 SLIT3 HRK ACKR3 LAMA1 DTWD2 HSD17B6 PTK2B HMGB1 CFAP299 TRDN ILRUN DLC1 STRBP SLC7A2 SDR9C7 BANK1 NSRP1 PKIB ATCAY EEF1AKMT4-ECE2 FIRRM CDH5 ATP1B2 C17orf58 SAMD5 SGK1 MAMSTR CDC42EP3 NARS2 RHOC PUS1 CD200 ZCWPW1 EPB41L3 NTM H2BC5 SULT1A1 EDN3 CRPPA CYRIA CTU1 CST8 ATP6V1H SLC12A7 PZP CAV3 DENND4B CLMN GABRG3 SPEF1 LRFN2 SCN8A NCK2 EXOC1L MOG SPI1 ENPP2 NPY PIK3C2G TOX3 DGLUCY TET2 RSPO2 IRF2 DPP4 HNF4G ABCG2 AUTS2 TRIQK TSPAN13 NEUROG2 AKAP12 TBC1D9 AFF1 MRPL45 HMCN1 GMNC ZNF282 CFAP74 DAAM2 PSMD6 FAM171A2 ANO2 APOC4 PATE3 PSD3 SMAD6 MGST1 SDR42E2 POU2AF2 JAG1 GLIPR1 IL34 ZNF599 SAP30L ATOSA CATSPERB LEF1 FRAT1 PUM3 FARSB CORO1C GATAD2B P3R3URF-PIK3R3 PTPRT FBN2 SUFU FBXO11 COL4A2 ZNF117 SSBP3 CCDC60 SIAH3 TNRC6C CSHL1 SERINC5 GNAI1 GABPA EYA1 DENND6A FBXO32 BRAF RNF130 CEP63 MEGF6 GPR149 MECOM INSL5 NT5C2 ZFP3 KIF18B GOLIM4 SEMA4D POC1B IFNW1 PLXNA2 NTN1 TG CELF2 MBOAT1 REST DHFR SNX24 OVOL2 PGLYRP3 DENND1A APOLD1 ITGB8 RAPGEF1 SRGAP1 HTN1 OARD1 MPP3 NDUFA12 ASCC2 QTMAN DMRTA1 POU2F2 PPWD1 SMCR8 STRN3 FAM186B PCDH9 TENT5A HERC2 GPC1 BBS9 DUSP15 COL21A1 OLFM4 FARP1 PRKCB CHPT1 IRF1 CCN4 BCAS3 WNT3 ANTXR2 CLPTM1 CDC37 APOE RDH14 FRAS1 ADCY8 SLC26A1 TULP4 ATP8B1 ARHGAP20 TSHZ2 TP63 RCL1 OTULIN MSRB3 ZNF469 FSIP1 PKDCC SYNJ1 ZFHX3 AP2S1 EFNA5 RSPO3 GEMIN7 NAV2 PTK7 HAVCR2 CAST MAPK7 IQCN CARF SORT1 CDK10 BCKDK PPP4R3A SRPK2 MAPK3 MSR1 MEIOSIN UGT1A8 CAMTA1 PIGU RNASE4 SHC4 SHANK2 CDK1 ATR TNFRSF10A CER1 LY86 DDX18 ZNF521 ZFAT MRC1 APOC2 TRPS1 CCDC85A PDCL2 EPHA4 ULBP3 XRCC2 CCDC89 KLHL36 MTBP BEND3 SBNO1 CDH18 CRHR1 CLU MSX2 METTL13 GABRG2 HMGXB4 GLIS1 PFDN1 FANCD2 VEGFA RAB1A FSHR SPC25 SPACA6 IQCK STK35 ORC5 SCARB2 IGFBP7 INA CTIF RFX4 EPC2 SH3PXD2B DAPK2 FOXL1 SOCS2 PDE9A LPCAT1 ZAP70 TRAF3 CLEC3B IL6 RNF214 CDH1 F2RL1 FOXD2 CRY2 SHBG PLSCR5 TUSC1 OLFM3 CYP8B1 SLC38A1 CPPED1 FBXL13 TST FARS2 PRTFDC1 GSK3B ITIH5 KATNA1 ZNF224 CARD11 EGLN3 SNX10 IMMP1L MAST2 ALPK2 NKX2-6 IL36R ADGRB1 RUNX2 DAND5 TAFA5 MOCOS PAG1 FLRT1 SH3RF3 TMEM106B RNF135 AFG2A ACTRT2 SNX29 EFL1 RFLNA SFXN2 CAMK4 USP50 ZBTB32 TMEM94 FAM47E HAUS3 BCL11B DRAM1 ABCC1 CYP4V2 DSCAM SND1 ERC1 RIC8B NXPH1 DENND1B ACSL6 CASS4
